Paper: PMC12717327
Gene lists read by software from the paper's tables and supplementary files (Rummagene). Names were converted to human gene symbols, whatever the organism studied; row order is not kept.

Column: 262_2025_4241_MOESM1_ESM.xlsx-Sheet1-Cytokine; 262_2025_4241_MOESM2_ESM.xlsx-Sheet1-Cytokine
Genes (76): LIFR, SLAMF1, CD5, CXCL6, CD6, VEGFA, IL2RB, IL17A, CSF1, CXCL1, IL18, IL17C, IL7, IL6, CCL25, TNFRSF9, ARTN, CXCL11, CDCP1, CST5, CD274, TNFSF12, TNFSF14, SIRT2, CD244, CXCL5, IL4, KITLG, IL10, CCL19, CCL20, CX3CL1, CCL11, FGF19, AXIN1, CCL2, CD40, TNF, TNFSF11, TNFSF10, LTA, CXCL10, IL5, MMP10, CCL7, IL12B, SULT1A1, GDNF, CXCL9, CCL23, TGFA, CD8A, S100A12, LIF, ADA, OSM, CCL4, STAMBP, CXCL8, CCL3, HGF, CCL8, CCL28, DNER, IL10RB, NRTN, TSLP, IL2, IL13, CCL13, IFNG, NTF3, TNFRSF11B, NGF, IL33, IL20RA
